Paper: PMC7709275
Source: Rummagene, which extracts columns of genes from supplementary tables. Genes are given as human symbols even where the study used another organism, and not in the table's order.

Column: 13045_2020_Article_1002.nxml--Targets
Caption: including survival, apoptosis, invasion, metastasis, cancer stem cell characteristics, and the tumor microenvironment (Table **3**)  MiRNAs directly or indirectly regulate UPR pathway componentsHSPA1Ac-JUNXBP1HMGB1BAP31ERLIN2TUSC3CDK4CHOPPERKRab1AIRE1αGRP78
Genes (10): BCAP31, CDK4, DDIT3, EIF2AK3, ERLIN2, HMGB1, HSPA1A, HSPA5, TUSC3, XBP1
